Gene lists read by software from the paper's tables and supplementary files (Rummagene). Names were converted to human gene symbols, whatever the organism studied; row order is not kept.

Genes (13): ABCA4, C2CD2, GIMAP1, HEPACAM, ITGB8, KIAA1549, NEK11, NTM, OR2A12, POLR1F, PPFIA3, SCAF1, USH2A
Column: pgen.1007873.s007.xlsx-S3_Table-Unnamed_3
Caption: S2 and **S3**  List of candidate variants from WGS.Coding sequence variants identified as private for the Labrador retriever family and the predicted effect of the variants based on Polyphen-2 and PROVEAN scores.(XLSX)  Click here for additional data file

Paper: PMC6424408
